Paper: PMC5883354
Gene lists read by software from the paper's tables and supplementary files (Rummagene). Names were converted to human gene symbols, whatever the organism studied; row order is not kept.

Column: 12918_2018_577_MOESM3_ESM.docx-0-Gene_title
Caption: pathways. Up-regulated transcripts in hCG-treated included PRKCA (> 5-fold), CAV1 (> 6-fold), EGFR (> **3**)  Table S2. The list of significantly differentially expressed genes of the pathways involving RELN and PGR. (DOCX 14 kb)
Genes (19): IGF1, MAPK1, ILK, MAPK8, SHC2, BCAR1, ROCK1, RAC1, EGF, CCNA2, PTEN, FYN, CCND1, CTNNB1, PTK2, AKT3, MYLK4, BUB1, PARVB
